Paper: PMC9883439
Source: Rummagene, which extracts columns of genes from supplementary tables. Genes are given as human symbols even where the study used another organism, and not in the table's order.

Column: CAM4-12-2117-s002.docx-0-Genes
Caption: These are illustrated in the volcano plots in Figure 2A,B and heatmaps in Figure **S1**  TableS1‐S2  Click here for additional data file
Genes (30): SLC2A1 PDZK1IP1 LOX BGN TGFBI PYGM SELENBP1 AKAP12 TMEM45A ERO1A SLCO4A1 SERPINE1 P4HA1 TNFAIP3 FOSB CHST2 KDELR3 PGM2 GPC1 S100A10 SRPX NOCT GADD45B SULT2B1 CLU CA9 PLAUR IGFBP3 LAMB3 TNC
